Paper: PMC9764108
Source: Rummagene, which extracts columns of genes from supplementary tables. Genes are given as human symbols even where the study used another organism, and not in the table's order.

Column: JEV2-11-12294-s002.xlsx-Arkusz1-Unnamed_2
Caption: (Ludwig, Marczak et al., 2019). A detailed protocol is provided in the Supplementary File **#1**  Supporting Information  Click here for additional data file
Genes (492): CCDC158, SERPINF1, SDC4, GDI1, LPL, GNA12, VNN1, KRT2, HABP2, SERPINH1, PLTP, KRT19, KRT14, SLC44A1, VCAN, COL12A1, PFKP, ALDH1A1, CAV1, FN1, GPRC5A, ANKRD36, PKM, CTNNB1, CD63, ITGB3, MARCKS, GNG5, TUBB, PARVB, PDCD6IP, LAMB1, NME1, CPNE1, TLN1, IQGAP1, GNB1, PGM1, MAPRE2, QPCT, IGFALS, COL4A2, TACSTD2, H4C1, LMAN2, RAC1, BGN, FGB, LAMA5, PYGL, SORD, SERPINA10, FASN, COL3A1, ITGB4, AKR1A1, AFF1, HBD, PPIE, PDLIM1, S100A14, FAP, PEBP1, PRKACA, COL1A1, MUC1, SLC16A1, RPS3A, RAB1A, ITGA6, ALPP, ITGA2, YWHAZ, F11, SLC44A2, HPD, MARCKSL1, ACLY, YWHAB, AMY1A, PCDHGC3, HBA1, CAP1, B4GALT1, GSTM2, MFGE8, ADK, PEPD, CCT4, GALE, MSN, CSNK2A1, APOA4, PLXDC2, SDR42E1, COL6A1, G6PD, IGFBP3, GALK1, ICOSLG, F5, RAB7A, LRP1, EDIL3, SLC2A1, APOM, ABI3BP, RAP1A, OMD, MXRA5, TAGLN2, ANXA5, CDC42, RALA, LAMA3, ILK, H2BC21, SLC1A5, LAMB2, KRT9, PRDX6, FGFBP1, RAB8A, TFRC, ALDH1L1, CTSV, PLAU, C4A, ITIH3, EPRS1, ATP2B1, CTSZ, SLC7A1, H2AC20, A2M, CCT5, YWHAG, PCLO, CPNE8, TESC, SLC3A2, SULT1E1, ACE, TINAGL1, BANF1, PHGDH, CCT7, SDC1, SEC23IP, ARF4, HGD, ZRANB3, KNG1, CAPZB, CD9, UBA52, POSTN, HTRA1, THBS3, AOC1, ALB, PDIA3, H3-3A, ITIH4, ARHGDIA, TUBB4A, FAT1, KRT10, PSMA6, CCT8, ATP1B3, GAPDH, RAB5B, SLC25A20, LTF, EEF1G, LAMC2, TUBB4B, PSMC3, VASP, EPCAM, BLVRB, VAT1, ITIH2, AHCY, IGSF8, GNG12, GSTA5, COLEC11, CACNA2D1, MATN2, THBS4, COL6A3, RPLP0, FMOD, MAMDC2, KRT5, PLA1A, SLC2A3, FABP5, YWHAE, AHSG, PLGLB1, KRT6A, FABP1, LUM, PODXL2, ALDOB, COTL1, PLVAP, ATP1A1, TUBA4A, ADAMTS13, S100A11, P4HB, ENO3, MUC16, ACTN1, LAMB3, CFD, HNRNPU, ACAN, EIF4A1, PPP2R1A, F10, ARF3, ALDH1L2, SFN, RAN, HSPA4, LRRC8A, PPP2R2A, ITGA3, SHMT2, H2AZ2, ANGPTL3, SERPINC1, CFL1, COL1A2, AP2A1, SLC1A4, BCAM, ARF6, ASS1, FBLN1, RBP4, IL1RAP, VTN, UBAC2, FAM149B1, BASP1, MAN1A1, HSP90AB1, ENO1, RPS10, PPIA, GPI, SERPINA7, VWF, KRT8, F11R, F2, CKB, HSP90B1, B4GAT1, RAP1B, APOE, FERMT3, YWHAH, MYL6, PTK2B, GGH, FEN1, HSPA13, FTH1, HAPLN3, ADH5, CP, OGN, MYH9, DDAH2, BRCA2, NTS, DNM1L, KRT1, RPS16, SULT1C4, COL18A1, COL17A1, FLOT2, HMCN1, ACTA1, STOM, APOB, EEF2, SOD1, ITIH1, CORO1A, PPIB, LCAT, ITGB1, ANXA1, GPC1, SLC29A1, KRT17, PGAM4, CD109, GLO1, PXDN, LDHB, S100A6, COL10A1, SPOCK1, AOC3, TM4SF1, LAMA2, APOA1, RGN, APMAP, OLFML3, OLFM4, COMP, C5, C3, ACO1, DCN, COL7A1, IGLL5, CPB2, PRSS23, CHIA, GPX3, PSMC5, HSPB1, AFP, RAB5C, UBA1, GSTP1, PARP1, EML2, COL6A2, GSTA1, RAB35, PTGR1, EZR, FAM3C, NCAM1, VCL, SULT1C2, NT5E, CHMP1A, EIF5A2, YWHAQ, BRD9, ARPC4, NID1, PRG4, LDHA, FBLN2, ATIC, LAMA1, ANXA11, NCKAP1, COL15A1, COL5A1, JUP, GSN, HAPLN1, SRI, IGFBP6, EPB41L2, FAM20C, CNTN1, RAB11A, LGALS3BP, C9, QSOX1, ACTB, CCT6A, AKR1B10, VWA1, CD59, HSPG2, PSAT1, C2, UGP2, TXN, CCT2, AKR1C2, TMOD2, SDCBP, IGF2R, CDK2, CAT, CPN1, C7, IDH1, EPHX2, GPC4, MYH10, GCLM, EEF1A1, HSPA1A, CRYAB, PLXNB2, TF, INTS1, SERPIND1, MTHFD1, EPHA2, F13A1, RAB10, MAN2B1, ACTR3B, MAT1A, CLTC, CLEC11A, LAMC1, DHX9, PGK1, HSPA5, TUBB1, THBS1, H1-5, CD44, PGD, PSMA5, HLA-A, TALDO1, TGFBI, FGA, GDI2, C8B, DLG1, SERPING1, CAPN2, SLC22A8, HGFAC, PDCD6, PTGFRN, ALDH9A1, PYGB, RAP2B, H1-3, KRT15, AGRN, PEF1, EGFR, PTPRF, PZP, CLIC1, CTNNA1, ISY1, MST1, RHOA, PRDX2, NAT1, NRP2, PLEK, SLC7A5, CDH11, QDPR, ACP1, MVP, RAB1B, CHPF2, CCT3, HSP90AA1, EHD3, SEMA7A, WDR1, TNC, ANXA2, RELN, TPI1, TUBA1B, FKBP4, HSPA8, KPNB1, H2BC18, VCP, GSTA3, RSU1, HBE1, PFN1, ALDOA, FLNA, GLOD4, TCP1, APOC3, KLKB1, EXTL1
